Source: Rummagene, which extracts columns of genes from supplementary tables. Genes are given as human symbols even where the study used another organism, and not in the table's order.

Genes (48): ABCC9, ACTC1, ACTN2, BAG3, CALR3, CAV3, CMYA5, CRYAB, CSRP3, DES, DSG2, DSP, EYA4, FKTN, GATAD1, JPH2, LAMA4, LDB3, LMNA, MYBPC3, MYH6, MYH7, MYL2, MYL3, MYLK2, MYO6, MYOZ2, MYPN, NEXN, PLN, PRKAG2, PSEN1, PSEN2, RBM20, SCN5A, SDHA, SGCD, SLC25A4, TCAP, TMPO, TNNC1, TNNI3, TNNT2, TPM1, TTN, VCL, XIRP1, XIRP2
Column: 12881_2016_267_MOESM1_ESM.docx-0-Gene

Paper: PMC4714499
